Paper: PMC7565642
Source: Rummagene, which extracts columns of genes from supplementary tables. Genes are given as human symbols even where the study used another organism, and not in the table's order.

Column: proteomes-08-00022.nxml--UniProt_ID
Caption: A broader range (pH 3–11) of 2DGE resolved 122 protein spots (Figure 4 and **Table 2**)  Diurnal differences in myofibrillar proteoform abundancePYGMMYPC1MYBPHENOBTNNT1NEBUMYH2KCRMACTSACTN2TNNT3ALDOAMYPC2DESMMYH7KPYMALBUTBA4AATPAVIMETPM2CAH3CATAACTCHSP7CHSP71TPM3MYL3MYOZ1TPISPGM1G3PATPBTPM1LDB3VDAC1HERC1TNNI2HBB
Genes (22): TPM1, PYGM, ACTC1, TNNT3, LDB3, MYH7, MYH2, MYOZ1, MYBPH, HSPA8, TPM3, TNNI2, PGM1, ACTN2, ALDOA, TPM2, HBB, MYL3, HERC1, TNNT1, SPAG1, VDAC1
